Paper: PMC12216341
Source: Rummagene, which extracts columns of genes from supplementary tables. Genes are given as human symbols even where the study used another organism, and not in the table's order.

Column: 41467_2025_61290_MOESM4_ESM.xlsx-Supplementary_Data_2-Unnamed_3
Genes (9): TP53, VEGFA, PPP1R12C, PDCD1, HEXA, HBB, KLHL29, IFNG, EMX1
